Source: Rummagene, which extracts columns of genes from supplementary tables. Genes are given as human symbols even where the study used another organism, and not in the table's order.

Genes (10): WFDC12 SPRR2G IL36G S100A7 GPR15LG LCE3D SPRR2B HAL HBB S100A9
Column: Table_2.xlsx-PN_vs_NN_up-Unnamed_6
Caption: The detailed information of those datasets has been included in Supplementary Tables S1 , **S2**  Click here for additional data file

Genes (21): ALOX15B FAR2 NANOS1 SCGB2A1 SOAT1 YWHAE KRT79 ELN MUC7 PM20D1 THRSP ESR1 SERTM1 OGN ACSBG1 TLCD4 HSD3B1 ELOVL3 GAL COL1A1 TF
Column: Table_2.xlsx-PN_vs_NN_down-Unnamed_6
Caption: The detailed information of those datasets has been included in Supplementary Tables S1 , **S2**  Click here for additional data file

Genes (362): ATL1 FLG2 SLC26A2 DNM1 SORBS1 SSPN ZSCAN18 SP8 OGN IL17D CHP2 ZNF677 CMBL TCF7L2 TMEM116 AR EFNB2 GATA3 PLA2R1 GALNT16 COL3A1 HPGDS MYOCD IGFL2 CAB39L HOXC10 FGFBP2 SLC18A2 TFAP2B MYH11 DST ZNF107 SERPINA12 CA6 PLLP PIK3C2G RTN4 CNKSR2 FRMD3 EIF3F AGR3 MACROD2 FKBP7 GALNT15 TOP6BL TMEM47 CDON NEBL MGST1 APOD FBXO32 EFEMP1 PDGFD RAI14 PELI2 CLDN23 SERTM1 IL37 ZNF573 GREM1 C1QTNF7 ACTG2 TMEM255A GREM2 APOC1 PRELP CNN1 ACADL SNX1 ADIPOQ PDGFRL HMGCS2 SCGB1D2 STXBP6 TNMD HAO2 KRT77 PLCB4 ENTREP1 MAML2 P4HA2 AQP9 RNF128 PECR PRLR FAM171B PLIN1 NCALD RHOB ALOX15B FOXC1 PRRG3 PPM1A FOS ALDH3A2 PNPLA3 C14orf132 MYLK PIP SNTB1 ANAPC5 EIF3M TSPAN8 RBP4 RORA NR3C2 DACH1 PPFIBP1 BTC PDK3 MYL9 HLF ZNF704 DMD SCIN RCAN2 ZBTB20 ATP1A2 DBN1 CLDN1 SORBS2 UBE2QL1 KPLCE UST ACOX2 CYP4B1 AFF3 ARFGEF3 IGFBP5 IGDCC4 PEG3 ZBTB16 ZNF559 PDLIM4 PIK3R1 ESR1 SCD5 EMX2 FST NEGR1 SUSD2 WDR72 DES CCN5 DPYSL3 C8orf88 TLCD4 PDK4 CRYAB SLC60A1 WIF1 TPM2 COBL TCF7L1 MBNL2 HOXA10 APOE PCP4 CCL27 SSBP2 PCDH7 SPRR4 SYNM ACKR4 TSPYL5 THRSP ACACB HS3ST6 MAP1B PM20D1 PLPP3 NAP1L3 FNDC1 TARDBP SYNPO2 TMPRSS11E LAMB4 OLFML3 C1orf21 PPARGC1A C5orf46 OMD BHLHE41 NR3C1 ANKFN1 DDAH1 FBLN1 SOAT1 FIBIN CLDN8 ADGRL3 MTURN RBMS3 COL1A2 COCH CORO2B LRRC17 CRISPLD1 SDC2 TMEM97 ZNF43 SMAD9 EN1 RORC RAB3B KRT19 DIXDC1 SOX5 SPRY2 LYVE1 HLA-DQB2 PCDHB16 FAM13A FASN ARHGEF26 LPL HOXC6 MAMDC2 RBM25 MUC7 LRRN4CL HINT3 ADRB2 PSAPL1 GLDC ENPP5 SOX6 LGR5 EPCAM CACNA2D1 BCAR3 SLC2A13 PDGFC AHNAK2 DCLK1 ZNF652 ZNF423 SLC46A2 KLF9 KCNMB4 LMOD1 GUCY1A2 SLC1A6 SCN7A SERHL2 FCGBP MYH14 TPPP MSMB PAMR1 ASPN ALCAM SCEL NSUN6 ADH1B SYBU CD34 SLITRK6 NRN1 EDIL3 TGFBR3 SCGB2A1 ADRB1 MEOX2 RNASE4 PARD3 CYP39A1 SLC29A1 IGFBP6 AKAP19 MFAP5 HSD3B1 ELOVL3 CAMK2N1 ACSBG1 PKIB CREBRF SVIP LONRF1 ANKRD33B GAN PTN DORIP1 ITM2A HOXB3 PDZK1 AGTR1 SCARA5 CD207 TNS1 GATA6 OSR2 FADS2 ANG WNT2B FA2H KRT15 TIMP3 POSTN ELN TMEM237 LRFN5 FHL1 GSTM3 SUGT1 CCND1 GPRASP1 CEP68 SRGAP2C BAG2 FRZB ID4 RGMB PLN HSD11B1 FABP7 TAFA5 PGM5 PPP1R1B VAPA IL17RD NOVA1 ZNF273 LIFR BCL2 CHL1 SCGB2A2 RETREG1 PTPN21 CDHR1 KRT79 RHPN2 F3 SESTD1 BEX5 CLMP GSTA3 FAR2 ADCY2 FAM117A GLDN MCOLN3 ZNF91 SORD RHOBTB3 PRUNE2 SYT8 SPTLC3 PLEKHH1 DKK2 GAL CRIP1 SIK1 RAI2 SGCG TPM1 CILP PAPLN GXYLT2 CRAT ISM1 CST6
Column: Table_2.xlsx-PP_vs_NN_down-Unnamed_6
Caption: The detailed information of those datasets has been included in Supplementary Tables S1 , **S2**  Click here for additional data file

Genes (545): HAL RAB27A SPTSSA KIF11 PLSCR1 CXCL2 PPIL1 CFAP251 PGM2 RALGPS2 ATP11B CXCL8 TOP1 SERPINB3 AREG RAB27B IRAK2 CDK1 RIGI GRHL3 LY6D NFE2L3 LTB4R YKT6 PYCARD ALDH3B2 IFI27 TMEM45B SLC5A1 CDH26 CD2 GK JPT1 NCAPG HK2 ALOX12B CD83 AMMECR1 SLAMF7 MMP12 SPRR1A MAPKAPK3 LRG1 PRR11 UGCG CEMIP IVL AKR1B10 JMY H2AX FAM43A GDA TIGAR CARHSP1 LYPD5 MPHOSPH6 ECT2 PGBD5 UBE2T CCL20 RGS1 TUBB6 MCM10 NETO2 SLC16A6 KRT6B SPRR3 CALML3 HYAL4 KLK6 DSC2 TXNDC17 LAMP3 ABHD17C CXCL9 FGFBP1 KIF2C SCO2 LCK RRM2 TRIP13 TGM1 CDK5R1 CLDN17 ZWINT KYNU CCNE1 GZMA HSPA4L CTPS1 THBD ISG15 CMPK2 PCLAF UBE2C RAB38 S100A2 BIRC5 TOP2A PKP3 CCNE2 BIRC3 ZBED2 HR KPNA2 ARSF HBEGF ZC3HAV1 TRIM16 NT5C3A S100A8 ATP10B PSMB10 EPN3 USP6NL A2ML1 BUB1 IFIT1 PCDH7 IL7R PANX1 RLIG1 IRF1 EIF4EBP1 CASP7 CH25H WNT5A KRT78 FAM110C KCNJ15 ETHE1 SELE NIPAL4 MPZL1 LTB SFN ZDHHC21 AURKA ELL2 CHEK1 INA DNASE1L3 PDZK1IP1 HPSE SERPINB1 LRRC8B KIF18B SMPD3 CCL19 DHRS9 HMMR FERMT1 GGH FUT3 LYNX1 PI3 DCTN5 FCHSD1 TWF1 DCUN1D3 DDX39A VSNL1 E2F8 ALDH1A3 IFI6 APOL1 EPHX3 CLEC7A SPRR2B SLC16A1 ZIC1 GDPD3 CHAC2 GJB6 CNFN IDH3A RDH12 IL4R PTP4A1 CD274 TRIM22 OAS1 SLC26A9 HIGD1A PGLYRP4 SAR1A SLC7A5 SELL WWTR1 CARD14 MAP4K4 EPSTI1 MREG SERPINB4 CXCR4 KIF4A CYP7B1 TMEM40 CCL2 SAR1B TK1 CDC20 BCL2A1 KCNK6 IRF9 KIF20A IFIT3 AFAP1L2 SLPI LYN KRT16 SPRR1B VNN1 PHLDA2 MELK UPP1 KLHDC7B UNC93A TRIM69 NAMPT ELOVL7 C12orf75 NFKBIZ S100A12 IL36A IL1RN PRC1 ULBP2 PARP9 CARD6 C12orf56 ABCA12 TMEM54 KRT6A ABCC1 IFIH1 SPTLC2 GBP1 HSD17B2 SLC23A2 STAT1 AASS TC2N SAMD9 LGALS8 TNIP3 IL19 POLR3G PI15 SHCBP1 KLHL18 CFB TTK GINS3 ATP12A PRSS53 PON2 TMPRSS4 IFI16 SPC25 CXCL13 N4BP1 CENPW SLC7A11 SPRR2G UHRF1 F12 SLC7A1 DLGAP5 AIM2 MX1 WDR4 HCAR3 SQLE TMEM86A YIF1B GPR15LG TGFA PRSS3 SLC39A6 MAD2L1 BLNK NDC80 IDO1 MED8 NLRX1 PPARD CTSC TMEM79 GM2A EREG MAP3K9 PLAC8 ARG2 SACK1A CYP2E1 NMI OASL IRF7 COXFA4L3 CWH43 KLK13 FABP5 C1QB S100A7 TTC22 PDSS1 LGALS3BP NRBF2 SACK1D CENPF HMOX1 POLE2 CIMAP1B MXD1 KLK8 PRKCQ IL36G FLVCR2 GALNT6 GPR68 IGFL1 APOL6 AURKB APOBEC3B STAT3 PSPH CD48 GJB2 MKI67 SLC27A4 NUF2 MX2 CCL22 TGM3 ISG20 OIP5 TYMP HSPA4 ABCG1 KLK10 NOD2 LAD1 SLC28A3 SPCS3 TRIM14 CD36 TNFRSF21 RGS20 MCL1 EHF LDLR TNFSF10 PRSS2 CEBPD ST14 OAS3 GINS1 SERPINA3 PLCXD1 SYNCRIP PMEL TYMS ESYT3 CDKN3 COMP FOSL1 GBP6 SOST CXCL11 CEP55 CRCT1 FPR1 PTTG1 CCL18 MICALL1 TMC5 HERC6 PLA2G3 FCGR3B EIF5 RIPOR3 EPHA2 SAMSN1 WFDC12 PPP2R2C FOXE1 VSIG10L CYB5R2 MOXD1 DDX60L CXCL10 DUOXA1 CYP2C18 RSAD2 DPH3 GNA15 ADAMDEC1 ARG1 CDCA5 SMOX CLCA2 GINS2 FANCI NUP50 LCN2 KIF2A SUB1 FBXO45 TAP1 STEAP4 CD47 ENSA SLC16A10 DDX60 ATP6V1C2 S100A9 BDH1 PLAT KLRB1 LIPG ADAP2 RAB10 CCL8 LEPROTL1 GSPT1 CDH3 TTC39A TMEM165 GCH1 SERPINB8 TMEM33 FZD5 SLC30A9 PPIF GK3 CALHM6 TAP2 SDR9C7 ASPM ZWILCH EZH2 NEK2 VMP1 LYZ CYP4F22 SOX7 CCNB1 SOCS3 RHCG ERO1A IL13RA1 FOXM1 UBE2L6 MFHAS1 CKS2 CHRNA9 CXCL1 IFI44 CYSRT1 IL20 GSDMC TPX2 ST6GALNAC1 XAF1 CD24 SERPINB9 MMP9 NUSAP1 GLRX3 IL4I1 ACP3 CENPN ID1 OTUB2 PTGER3 KDM7A DEPDC1B CCNA2 DSG3 BID MYO5A BMAL2 PLA2G2F CHAC1 NABP1 GART OAS2 BUB1B CHI3L2 HAS3 LCE3D TMPRSS11D STS GZMB MMP1 LTF IL36RN YOD1 RAET1E SERPINA1 S100A7A RABIF RBBP6 PRSS27 IFI44L SPIN4 FUT2 GLUL PRDM1 GPT2 XDH RTP4 RNASE7 AMPD3 RIT1 GPX2 S100P IL1B PLBD1 IRF8 CRABP2 SERPINB13 PRRG4 MPZL2 ANGPTL4 PTAFR UBE2F LRP8 TPBG SFT2D2 PNP HSD17B1 PCP4L1 ANLN FBXO6 CCR7 SLC6A14 CCNB2 TLE3 TCN1 CXCR2 PBK RASGRP1 CERS3
Column: Table_2.xlsx-PP_vs_NN_up-Unnamed_6
Caption: The detailed information of those datasets has been included in Supplementary Tables S1 , **S2**  Click here for additional data file

Genes (498): CXCL13 TSHR TBX21 PAQR5 IRAG2 DSC1 CXCR2 CD79A ALOX5 MICAL3 UGT2B17 MAP3K13 BTNL8 RGS13 IL26 RPL10L H2AC8 HDC ORC1 REN CLEC2D STXBP6 PLCH2 CEMP1 IRF8 RASGRP3 ZFP36L2 SP140 BPI TEC FCGR2B MAP9 ZNF286A KCNG2 PASK ZNF324 BRAF ETS1 IFI44L TCL1A P2RY13 DPEP2 CCND2 CEACAM3 NLRP3 CD3D FCRL2 C5AR2 TPSAB1 FZD2 ABCB9 CCL23 SLCO5A1 SPAG4 P2RY2 SLAMF1 LY9 UPK3A TMEM255A NPL IL18RAP CCL13 IL9 BIRC3 CREB5 C5AR1 ZNF165 CLEC7A CD1E IL4 GGT5 TCF7 VILL RSAD2 HTR2B CD160 PLEKHG3 GPC4 WNT5B LAIR2 FZD3 GZMM PPBP FAM174B CCL5 SLC12A1 FCER2 SIT1 UGT1A8 DPP4 TXK CYP27B1 PVRIG WNT7A MS4A1 CD247 SKA1 RYR1 GZMK CD1B CD19 ELANE BANK1 GASK1B NPAS1 ANGPT4 KYNU FAM124B IL7R HLA-DQA1 CHI3L1 MAST1 HSPA6 ZNF135 HAL CD3G KLRC4 ZBTB10 CCL19 KIR3DL2 LY86 NME8 CTSG KLRF1 MAGEA11 AMPD1 P2RY14 ACHE GPR65 DENND5B CCR7 IL7 COL8A2 ZNF222 CCL7 CXCL10 BLK TNFRSF13B TNFRSF17 TLR7 PLEKHF1 CPA3 RASA3 TTC38 CHST15 SELL CD7 PKD2L2 IL2RB APOL6 DHX58 ZNF442 UBASH3A MSC MARCO PTGDR APOL3 SMPD3 CDHR1 RALGPS2 LST1 PDCD1 P2RY10 C1orf54 GAL3ST4 HIC1 PNOC DAPK2 REPS2 SCN9A PSG2 DGKA CMA1 BEND5 NTRK1 FPR3 KIR2DS4 CD80 IL12RB2 TRPM6 IL5RA STAP1 CD8B PRG2 GPR183 NTN3 CCR3 FFAR2 LEF1 PDE6C IL3 TREML2 OSM CLC CSF3R RENBP LILRA2 MMP25 TREM2 CD300A VNN1 PDCD1LG2 TNFSF14 GIPR SOCS1 GZMA GZMB NCR3 TNFRSF10C PIK3IP1 IL1A IL18R1 CST7 SLC7A10 S100A12 CXCL9 CFP TMEM156 PTGIR ZAP70 ANKRD55 PADI4 CXCR1 CD68 MANEA CD4 HPSE ARRB1 GPR171 CD37 CTLA4 LAG3 CCDC102B EPB41 KIR2DL4 RNASE2 TNFRSF4 RASSF4 CA8 GPR18 TEP1 ETV3 FBXL8 EBI3 COLQ ICA1 TRAT1 MS4A6A CYP27A1 PDK1 CD40 FRK FCER1A FASLG ADAMDEC1 SAMSN1 CD79B MS4A3 ZBP1 CRTAM ST8SIA1 CDC25A DHRS11 CD33 CASP5 CDA KIR2DL1 RAB27B LTC4S TLR2 CHI3L2 MAK NCOR2 SPOCK2 PRF1 TNFAIP6 SIRPG TNIP3 SLC12A8 NKG7 VPREB3 CCL22 FLT3LG FPR1 FCN1 FRMD8 GNLY CD96 SIGLEC1 AQP9 HPGDS CHST7 NMBR MEFV GALR1 GPR19 LAT MAP4K2 IL17A TYR LCK FPR2 ATP8B4 LIME1 RRP9 DEFA4 BARX2 APOBEC3A MYB TLR8 CCL17 BACH2 IDO1 PMCH CXCL5 ADAM28 MGAM CLEC10A HHEX TREM1 CD72 BRSK2 HNMT CD27 CDH12 CD8A CXCL11 AZU1 C3AR1 CD3E LHCGR MACF1 IL2RA DUSP2 CD209 ZBTB32 ST3GAL6 PGLYRP1 CCL20 AIM2 CRYBB1 EGR2 BCL7A LILRA4 EFNA5 CCL8 KLRD1 PTPRCAP EAF2 P2RX5 EPN2 BST1 FOXP3 SH2D1A CSF1 BCL11B LTA SMPDL3B PRR5L S1PR5 ACAP1 HK3 RCAN3 ACP5 ITK KLRG1 IGSF6 MAN1A1 GPR25 AIF1 MXD1 LILRB2 RGS1 P2RX1 NOD2 CCL18 HCK CD28 NAALADL1 CD180 CD86 CCR6 SSX1 FCGR3B CD244 CCR5 CD22 PTPRG CLEC4A IFNG DCSTAMP PPFIBP1 HRH1 HLA-DOB PTGER2 FOSB CD5 CD69 CD1C PCDHA5 BMP2K ASGR1 CSF2 CMKLR2 IL4R ASGR2 DACH1 CTSW FLVCR2 NCF2 CD70 SERGEF STEAP4 GFI1 CLIC2 APOBEC3G NOX3 SPIB FRMD4A TRAF4 TGM5 PLA1A IL1B PLA2G7 CXCL3 MAP4K1 CEACAM8 SLAMF8 TRIB2 MEP1A SLC15A3 CRISP3 NR4A3 VNN2 QPCT CCR10 CDK6 ADRB2 CXCR5 IL33R CCR2 HOXA1 CCL4 SEC31B ARHGAP22 CD40LG BFSP1 TNFRSF11A SLC2A6 DEPDC5 KLRC3 IL21 LAMP3 MMP12 GYPE IL5 RRP12 CCL1 ADAMTS3 IFNA10 RNASE6 CXCR6 ALOX15 BHLHE41 KLRB1 LTB CD2 NIPSNAP3B MMP9 GZMH FES NPIPB15 MBL2 MNDA IL12B CAMP NFE2 PAX7 CR2 ST6GALNAC4 MZB1 TRPM4 MS4A2 BCL2A1 PBXIP1 ICOS CD6 GRAP2 EPHA1 CD38 TOP6BL GNG7 CD1A ABCB4 CD1D SKAP1 RASGRP2 HESX1
Column: Table_4.xlsx-datasets-Supplementary_Table_S4_Expression_level_of_immune_cell_marker_genes_in_PP_PN_and_NN
Caption: the dynamic expression of 547 marker genes specific in different immune cell types ( **Supplementary Table S4**)  Click here for additional data file

Paper: PMC8650163
